Paper: PMC3691010
Source: Rummagene, which extracts columns of genes from supplementary tables. Genes are given as human symbols even where the study used another organism, and not in the table's order.

Column: v1.xml-Table_2-Gene; v1.xml-Table_3-Gene
Genes (13): ATP6V1G3 CADM2 CATSPER4 CCDC170 ESR1 KCNJ16 LMO3 PHF14 RBFOX1 RHPN2 SOX6 SRGAP2 WNT16

Column: v1.xml-Table_5-Unnamed_2
Genes (5): CCDC170 DHH SALL1 SOX6 WNT16
